Paper: PMC11680802
Source: Rummagene, which extracts columns of genes from supplementary tables. Genes are given as human symbols even where the study used another organism, and not in the table's order.

Column: 41598_2024_75251_MOESM2_ESM.xlsx-2_WGCNA-id
Genes (574): RPL14 TNFAIP6 SERPINE1 GABRA4 NDUFAF4 SMCHD1 ALG5 NOL4 TMEM87B CEP192 KISS1R LRRCC1 OTP GOSR2 OCLN MAL LRP12 ABHD17C MUC13 ADK ATG16L2 PSMA8 SSTR2 TUBG2 VAMP4 PLEKHA8 TRIP10 TCF3 FAM131A MYO6 LGALS8 LPGAT1 KCNJ2 ANKRD44 ZNF677 NETO2 GLIS3 OGT CLEC2B SLC43A2 NFIB TGS1 EPAS1 ZNF395 ARL15 IL7R ACKR1 TRIB2 RPAIN LIMD1 RGMB LMO2 KBTBD3 ACP5 FAM174B BUB1 DNAJC21 NCOA5 FMNL3 PIK3R5 FLI1 SDAD1 CLDN11 NUDCD2 IGK NCF2 CDKAL1 MDFIC LRRFIP1 TMEM176B KALRN CDKN2C FRMD6 PTGER2 TOX3 SERPINB1 AQP9 ADCY1 TNFRSF10D PGK1 NMT1 MLF1 MAZ IL6ST NUCKS1 SLC2A13 PSME3 CD69 RAB3B PRLR RAB12 N4BP2L1 NR2F2 PTGS2 PIEZO2 TMEM119 BCR FJX1 FERMT2 ARRDC3 RHOB LATS2 PAPLN ENO1 RAB30 GRIN2A CDCA7 RNF180 PRR18 EIF5A2 PPFIA4 NFKB2 AMFR DHRS3 RAB40B SAMTOR HNF4G EDNRB CTSC EGLN1 PTPN13 DERL3 RMI2 BHLHE41 C11orf96 PTPRC DIDO1 KCNN3 PLA1A IL1R1 KBTBD6 NUFIP2 LMO3 RNF24 PPP1R3B FOXP4 GRINA CARMIL1 ABCG1 IMPA2 ULK2 PHLDA1 MDM2 ATP8A1 YEATS2 ABO RUNX2 FZD7 ZBTB7A ADD3 WWOX TSC22D2 KIF21A CD24 EFEMP2 DYRK2 VPREB3 DLGAP1 DNLZ PGRMC2 RBMS1 FBXL18 FARP1 MARS2 MARVELD2 IL1R2 ARID1A RPL38 TPD52 RPS11 CDH11 PRRX1 UHMK1 PAPSS2 PIGX HSDL2 FILIP1 EFNA5 SIX3 CASZ1 ZNF652 SEC24D NRCAM ITGB8 IQGAP3 SIT1 PLS3 KDELR3 MUC19 BNIP3L RASGEF1A ALOX5 ASTN2 APAF1 TFRC RND3 ETV7 SLC6A4 SFXN3 ADGRA3 TAF6L LRRC34 HS3ST3B1 PRTFDC1 SAP30 HOOK3 LPAR1 CDK1 VWA5A KLF9 SYS1 OSBPL5 P3H2 KCNN2 HLA-DQB1 CCNL1 ANO5 CXCL13 UTP15 PLAGL2 RELB CHST15 FLRT3 HILPDA NPHP3 DSC2 ATF5 ZYX FSCN1 TMEM107 GPR132 F7 GPCPD1 CSPP1 ZBTB8A PTPRO FEZ1 PDK1 NABP1 SEL1L3 CBX5 SYNPO2L P2RY1 EPHA4 PLA2G12A EMX1 CHKA P4HA1 ZBED2 TMTC1 CD83 INSIG2 STRN4 TM6SF1 AKAP7 MROH1 SLC10A2 SLC18B1 TK1 RCBTB2 CYTH3 ITM2B FAM171A1 HECW2 ADORA1 ZCCHC14 MAP7D2 RNF125 IL17RB DNASE1L3 ZMYM6 PFN2 CRTAP MAB21L3 EML4 ITGB3 ITGB2 RAB2A VDR SPRY1 SLC47A1 C1RL MYOF KDM4C SPICE1 ABHD12 SATB1 BTN3A3 AJUBA MAN2A1 ZNF132 GJC1 MBNL2 TBC1D8B LRP6 TOX CCND1 PIK3C2B IGF1 FBRS KIF26B SUGT1 APPL2 SLC24A1 CCNG2 CIAO1 GOLM1 ERMP1 MPEG1 TRIM6 CCDC152 F2R NUP98 ABCA12 NHLRC3 ZNF404 ATP2A2 FHOD3 CLIP2 FCRL2 KDM3A DNAJC10 TBCK LIPG IFIH1 LNPK MFSD12 NOL3 ZNF160 RALGPS2 CST3 DAPK1 ZNF292 ARAP2 RPL37A ANKRD33B BBIP1 UACA PPRC1 DSC3 PLXNA1 C5AR1 FUT4 FAM169A SKIL MATCAP1 SNN EIF4G1 EMB GPR146 CDC42SE2 FRMD4A CSNK1D IVNS1ABP TNFSF15 IL4 FOS TMEFF2 CAST ARGLU1 ANKRD50 UFL1 ARL4C YTHDC1 FCER2 MEF2A KMO TNFRSF19 ARHGEF1 MYBL1 NR4A3 TSPAN12 RAVER1 DDR2 SNRPE VDAC3 BCL11A FAM76B DCAF8 WSB1 NFATC2 MOB1B BANF1 DMKN MXI1 BCL2L1 KL ZNF654 ANKZF1 PSPC1 RNF103 CMKLR1 KCNK5 FASTKD4 SDCCAG8 ANKRA2 TMEM33 DOT1L IGFBP3 RIMBP2 ST3GAL6 JUND FAM171B EP400 HCK PNN PAG1 EMP3 PLCXD1 MRPS15 NRG2 LLPH STXBP6 ZNF644 BRD4 YWHAE FOXG1 GPSM3 SIPA1L1 ZNF503 TLCD1 BRK1 SON TRERF1 POFUT4 WNT2 SOX9 TMEM45A SGMS2 TINAG ZFP3 PARM1 CAMK2D BLVRA BATF EEF1D WWP2 SERPINB2 PARL MYRF ZFP57 SCAF11 CD38 USB1 ANKRD37 KPNA4 PKIA ATP8B1 ZFP69B TP53INP1 PLEKHA2 CYP1B1 DTX4 RBM8A SNCA PPP1R10 PLAUR FLOT1 CCL4 APP SUCLG2 ZGRF1 CPOX TAF13 CSTA EMC7 HIVEP3 YBX3 HMOX1 ICOS PAM SDHAF4 AP2A1 TNFRSF11B EME1 ZNF800 XCL1 CXCL12 PLOD2 MICAL3 PRKD2 MAT2A FASN PHYH HIP1 ATM DICER1 CEP57 ZC3H12C EXOSC6 CD200 BNIP3 LSS ZNF25 TMEM217 MFSD2A RPL27A KMT2D DSG2 CRK CACNB2 PTPN22 PFKFB4 IRS2 BTG1 TRIB1 LARP4 SLC2A3 TRAPPC9 BTBD7 PSMA5 CNOT3 COA7 OXTR GNA15 LARP1 ATF6B PKN1 WNT10A BCHE EFNB2 KIZ FAM114A1 JUN GATM MTPN RNASET2 CYCS RPLP2 MTSS1 TGFB1 ZBTB18 STEAP1 RRAGC PLPP3 SPEN PCGF1 METTL15 POGLUT1 DMPK ING2 RB1 EPB41L2 USP28 EGR1 PLD1 ARHGAP26 METTL9 DRAM1 WASF1 ARHGDIA MSH3 TNFAIP8 GTSF1 THAP5 STK4 TRAF1 TTLL11 CLMN HSP90B1 TEX9 TBC1D30 GIMAP8 HMX2 ZNF200 PCMTD1 C16orf54 MCTP2 USP36 SNX16 MGA SLC4A7 TFAP2B LHX2

Column: 41598_2024_75251_MOESM2_ESM.xlsx-3_Lasso-id; 41598_2024_75251_MOESM2_ESM.xlsx-5_corrplot-id; 41598_2024_75251_MOESM4_ESM.xlsx-Supplementary_Material2-Unnamed_0
Genes (31): RHOB ITGB3 LMO3 BCL2L1 SERPINE1 CCND1 IGF1 BNIP3 PIK3C2B PTGS2 ZBTB7A FASN HMOX1 BNIP3L TGFB1 CD24 CYCS HSP90B1 DAPK1 KDM3A CXCL12 PLAUR SERPINB1 SATB1 ARHGDIA CDK1 OCLN BUB1 RB1 KL OGT

Column: 41598_2024_75251_MOESM3_ESM.xlsx-Supplementary_Material1-Supplementary_Material_2_Anoikis-related_genes
Genes (413): SFRP1 COL4A2 BAG1 CPT1A CXCL12 ANXA5 ARHGDIA SERPINE1 SMAD4 COL13A1 RPS6KA3 MAOA ITGA3 BCL2L11 SRSF3 ARHGEF7 IKBKG MAVS BID BCAR1 TLN1 ITGAV SMARCE1 EEF1A1 CRIPTO TNFSF10 SLCO1B3 KRAS GLO1 LATS1 BIRC3 ILK TNFRSF12A HSP90B1 MAP3K1 STK38 HGF DAP3 CASP2 CPEB2 HMCN1 ABL1 MYC SRC BAD SPIB CRYBA1 MAPK11 SMAD7 BMF HAVCR2 RBFOX2 ITGB3 PLAU BAG4 LAMB3 MCL1 CD151 VTN SH3GLB1 PAK1 SIK2 MAPK3 CRYAB FGF2 BRMS1 FOXC2 CD24 XIAP MAPK8 PIN1 RPS6KB1 AKT1 JUP BNIP3L RHOC ITGB5 ETV4 CDKN1B DYNLL2 LAMC2 PPP2R2D EDIL3 PRKCI ITGB4 SLC39A6 IRF6 CTNNB1 MAPK1 PIK3C2B EHMT2 PDGFRB CASP6 RHOG PTRH2 RBL2 MDM2 SPP1 DAPK2 RANBP9 ZEB2 PLAUR SPHK1 SATB1 EDA2R LDHA FOXO3 PLG SDCBP RHOB PPARG ATF2 NRAS ARHGDIB CEACAM1 IGF1 SPINK1 CD63 SLC2A1 NOX4 TPM1 PIP5K1C CEACAM6 PLAT FOXA1 CTNNA1 PIK3R1 MMP9 PHLDA2 PXN ADCY10 MUC1 CD36 VEGFA MYO5A BNIP3 ABHD4 NTRK1 HMOX1 OLFM3 RAF1 SESN1 ZNF32 ITGB1 SIRT3 KRT14 QSOX1 KDR TWIST1 MMP11 MAD2L1 CDK1 RAD9A TAGLN ONECUT1 PBK GNE EEF2K IQGAP1 HMGA1 BMP6 ROCK1 PRKCQ ELK1 BRAF PRKD1 STK11 PIK3R2 CTBP1 BUB1 ID2 FBLIM1 PAK2 KL CFLAR CALR PAK4 EZR CCDC80 MNX1 PLK1 ITGA8 PRP4K CRABP2 FASN BCL2 LPAR1 LTB4R2 ATF4 CEACAM5 PPP2CA BSG NFE2L2 NTF3 TIMP1 RHOA ADAMTSL1 CCAR2 PRKCA DLG1 INHBB TSG101 HRAS CDKN3 CLDN1 SP1 RACK1 AR TNC ZNF304 ANGPTL4 BCL2L2 LGALS1 MAP3K7 CD44 ACTG1 CCND1 PDK4 CDK11B PIK3R3 PYCARD CCN2 CSNK2A1 ZEB1 PTPN1 OGT NOTCH1 NTRK2 CHEK2 FASLG RIPK1 BRCA2 PIK3CB MTDH CDKN1A ELANE TP53 CLU S100A7 CYCS BIN1 CDCP1 BIRC5 OCLN NGF HSPB1 PTPN11 TNFRSF1A MGAT5 GLI2 EDAR RHOQ ITGA2 SESN3 CDH3 BST2 PTK2 CDKN2A SIRT6 E2F1 CASP10 CXCL8 GKN1 CSPG4 PPP1R13B BUB3 BDNF LAMA3 AKT3 EGF TP73 SNAI2 AFAP1L1 YWHAZ PTGS2 CEACAM4 SIRPA SERPINB1 KDM3A CEBPB CDH2 ITPRIP MTA1 S100A4 ACP1 FN1 TUBB3 ABHD2 PDCD4 TLE1 GDF2 LGALS3 PTEN ERBB2 CTTN MAP2K2 BCL2L15 CEACAM8 KLF12 NKX2-1 SKP2 F10 MSLN CASP8 CDK11A PIK3CG GRHL2 CTNND1 MAP2K1 YAP1 PRDX4 ANGPTL2 XAF1 CCDC178 CDH1 ZBTB7A THBS1 GSK3B CDC25C SOD2 LRP1 PDCD6IP DAPK1 SERPINA1 SETD2 PARP1 HTRA1 MTOR PITPNC1 PPP2R5A CASP3 MMP13 EPHB6 CASP9 SESN2 NTRK3 MMP2 FAS CCR7 EIF2AK3 EGFR TLR3 STAT3 UBE2C PDPK1 SFN TFDP1 PIK3CA CCN1 PPP2R1A ENDOG TLE5 MYH9 CAV1 F3 CCN6 GLUD1 IFI27 TRIM31 PTHLH VPS37A BCL2L1 MYBBP1A LTF PTK2B ANKRD13C TIAM1 ITGA5 PAK3 SIK1 CDC42 ITGA6 NQO1 CBL LMO3 AFP EPHA2 RAC3 TP63 DOCK1 NOTCH3 SCRIB NDRG1 SIRT1 FADD TNFRSF10B HK2 RAC1 EZH2 ITGA4 ANXA2 AKT2 CSK SHC1 TSC2 CEACAM3 FER PTK6 APOBEC3G RELA HIF1A CEMIP RB1 TGFB1 BAK1 IGF1R PCNA TRAF2 PRKACA CXCR4 MET BAX IL6
